Gene lists read by software from the paper's tables and supplementary files (Rummagene). Names were converted to human gene symbols, whatever the organism studied; row order is not kept.

Genes (803): RPL10, COPA, LSM12, HP1BP3, RPA1, THOC6, PSMD4, ARF5, MCAT, SMU1, PRMT1, RSL1D1, RPL3, RPL37A, PRPF19, SRSF9, RPL38, NOP16, PCMT1, CBR1, POLR2B, RPS7, RPL7, CEP290, H1-4, UBA1, SSR4, PDRG1, MED29, ZCCHC3, CIRBP, TAB1, MAP7D1, GTF3C5, PRDX1, TUBB, ACAD11, RPL6, SRRM2, PKM, ATP5F1C, HSPA5, XTBD1, GLYR1, PRDX6, EXOSC4, POLR2K, RPLP0, LMNA, DLAT, MCM3, SURF6, TUBA1A, HNRNPR, SF1, RPL30, SMNDC1, MRPS34, GC, SYNCRIP, H2BC15, TARDBP, SNRPN, ENO1, PHF5A, DHX37, MED24, FASN, RIF1, RPL8, RPS11, MED6, PPP2R1A, TXN, PLOD1, MPHOSPH10, PSMC5, HNRNPA3, POLR2J, PRC1, RBM39, BOLA2B, RRP12, DNAJC10, KPNA3, DHX15, BCAS2, DDX41, NAP1L1, DDB1, RPL4, ZC3H18, KRR1, LARP1, FABP5, IGF2BP1, MED15, RRP15, MRPL2, INTS5, UXT, HNRNPAB, SDHB, HNRNPA0, MED28, HNRNPA2B1, ILF3, RIC1, CAPZB, RCL1, NOP58, ZC3HAV1, LUC7L, SGF29, MRPS28, OGT, KIF2A, ACIN1, KNOP1, CCT4, RPRD1A, POLR3A, FAM120A, PABPC1, DBR1, PPIA, PRPF38B, CHLSN, RPS17, IGF2BP3, SLC25A1, MYBBP1A, RPS14, GPN3, PCBP2, MYL12A, CBX1, PGAM5, USP10, ABCF2, TBL2, SPTAN1, SMARCB1, GRSF1, LSM14B, FAF2, SNRPF, LSM14A, EIF4B, RPS18, RFC1, NKRF, RFC4, RPL26, MARCKSL1, GTPBP4, DCTN2, EBF1, CCNK, MOGS, MAGEB2, RPS10-NUDT3, RPL10A, SF3B1, KCTD17, RBMX, G3BP1, PFDN6, FARSA, PRPF3, FIP1L1, STX7, SF3A1, NSUN2, SLC25A3, GPN1, POLR2I, RPS9, SRSF3, MSH2, EBNA1BP2, SART1, DDX1, PAIP2, TIMM50, RPS15A, HNRNPF, RPL5, CSTA, HSBP1, NPM1, SF3B3, TEX10, STRBP, U2SURP, DDX17, PHF6, PSMA4, MED23, WDR26, KCTD2, RPL23A, RPL19, DSP, RPS27L, RPF2, PRKRA, NIFK, SRSF1, INTS2, ARHGEF10, INTS8, TUBB8, C1QBP, RPS2, SCAF1, SAP30BP, SRSF2, CORO1C, RPP30, ATXN2L, RRS1, HSPA8, DHX36, MRPL39, ARMC5, RBM6, LIN28B, TRIM26, SNRNP70, DUT, HSP90AB1, NMNAT1, SFSWAP, RPL35, LRRC59, SKI, LRRC47, COL10A1, PRPSAP2, RPRD1B, EEF1G, RPL14, RPL13A, DDX18, STK38L, HNRNPM, RMND5A, PES1, CAPRIN1, SNRPG, SLC25A11, DDX52, SNW1, LSM5, MTA2, EEF1D, PRPF40A, FLNA, ANKFY1, RBM17, POLR2E, MED7, PRKDC, PPIL3, TFB1M, HNRNPC, RUVBL1, SCAF4, TOP1, SNRPB2, H1-0, CALM3, WTAP, H1-10, FAM111A, RUVBL2, TERF2IP, RPL31, ZC3H4, FXR1, PLRG1, WDR77, RPS6, AKAP8L, PUM3, RPN1, PSPC1, LYAR, RPL21, GDI2, ZBTB2, PRPF4, NOP2, AP2B1, VDAC3, NOC4L, BRIX1, MRGBP, SNRNP40, CDK12, TAB2, RPL15, PELP1, POLR2L, DSG1, RPS26, HSPA9, TRIM28, MSANTD1, CLNS1A, XRCC5, SELENOF, PIH1D1, EXOSC1, STK38, ZC3H15, TMOD3, PABPC4, CPSF6, CSTB, STRAP, PDIA6, MED10, DKC1, RFC2, PSIP1, G3BP2, RBM10, SPTBN1, RAE1, DCD, INIP, RPS24, RPL27A, EFTUD2, SCYL2, S100A7A, TCP1, RPL13, POLR2G, PRMT5, CKMT1A, NCBP1, YBX3, CMBL, KHSRP, AFG2A, HNRNPH2, MCM5, ALKBH5, MRPL47, SNU13, TXNDC5, MED21, C1orf35, MSI2, PSMD7, PPIH, PPP1CA, MED9, GRWD1, URI1, NOP14, RPL34, DNAAF10, RPL35A, EIF4A1, MAP3K7, PWP1, CPSF3, JUP, RPAP2, CHD4, CDC5L, TMPO, INTS4, ZFR, EIF3L, MCM7, LUC7L3, MED26, MKI67, ZNF207, SMARCC2, NAT10, PARP1, CFL1, PRSS3, DDX21, STUB1, UPF1, NOL9, MYL6, PRP4K, GPATCH4, CPSF7, RPS3, PIP, LSM2, U2AF2, CRNKL1, DYNLRB1, TUFM, MRPL48, CBS, PRDX2, IVNS1ABP, SNRPA, LMNB1, MAGED2, ALYREF, GTF3C4, RPS13, RPL32, MRPS35, EIF5B, PRPSAP1, PSMD1, YWHAQ, NONO, GNL2, WDR33, ASDURF, VIM, PPIL4, CTDP1, RBM4, MED8, XRCC6, BCLAF1, HDDC2, MBD3, RPF1, MTPAP, MRPL49, DRG1, AHI1, ZNHIT6, RPL7A, UTP14A, LAS1L, SUPT6H, EIF2S2, CMAS, DNAH6, CNBP, SNRPA1, SF3A2, RPS12, MED17, MRPS9, CCT5, RBM45, MRPL21, ADAR, NPM3, NUDT21, SUPT5H, SEC24A, PTCD3, ILF2, DHX8, USP7, SMARCE1, INTS11, SLC25A5, GLDC, SSB, U2AF1, SRPK1, RACK1, RPS28, SLC4A1AP, PIN1, PCNP, DDX54, DBN1, ABCF1, MTDH, MRPL11, EXOSC10, GLRX5, EIF2S1, POLR2D, MED19, EIF5A, RPS25, RBM8A, MRPS23, TRIM21, ESF1, COPRS, SERBP1, NUFIP2, TOE1, RPSA, DDX27, SART3, RFC5, MAGOH, EIF3B, DDX50, FBL, TRA2B, EXOSC8, RBM14, RPL11, PRPF31, VCP, SMCHD1, PAICS, SRP14, POLR2C, GATAD2B, HDAC1, POLR2F, HNRNPL, C9orf72, ASCC1, RCN2, MRM3, TUBB4B, AGL, MRPS27, RPL7L1, PFDN2, POLRMT, RPL18, GNL3, GPX4, USP39, SDHA, MRPS10, EXOSC3, KRI1, DDX31, RPRD2, DIMT1, HNRNPK, RNPS1, PSMA5, IMPDH2, RTRAF, EIF3A, LGALS3BP, MAP4, RPL28, SPINDOC, GSTP1, ZNF346, DDX3X, ZNF768, CAPZA1, BYSL, LSM8, HNRNPA1, CPSF2, POLR2A, RPS20, PCNA, PRPF8, HNRNPD, NDUFAB1, KHDRBS1, SPIN1, UBTF, STAU1, SMARCA4, YBX1, ERH, H4C1, EXOSC5, ITCH, DHX9, ROCK1, EEF2, RRBP1, RPS4X, PPM1B, EIF2S3, GCOM1, SF3B6, ATP5F1B, SRSF11, RNF2, SRRM1, RECQL5, SNRPD1, WDR82, MTREX, KIF11, HNRNPDL, EPB41L3, GID8, MED14, TIMM13, ASCC3, BMS1, MED30, IRS4, RPL23, GTPBP1, DDX24, SNRPC, RPS21, HCFC1, HSPD1, INTS1, RPS5, CCAR2, DDX5, RCC2, EEF1E1, THOC2, TBL3, MED11, RNGTT, POLR2H, HNRNPLL, LUC7L2, NUSAP1, SNRPD3, EXOSC7, GTF3C1, ASPH, RPL24, IGF2BP2, ZNF512, NOP53, EXOSC2, ATP5F1A, LLPH, NUCLEOLIN, MRPS17, INTS12, RBM34, RPLP1, RPS15, NUMA1, MED27, SKIC8, DDX55, TUBB4A, EIF2AK2, RRP1B, MAP1B, TRIM25, PPP2R2A, FMR1, WDR5, RPL27, MED1, BOP1, DPM1, RPL9, PRDX3, HTATSF1, DDX23, HSPH1, PABPN1, CSDE1, SF3B4, SNRPD2, PPP1CC, PRPS1, DDX39B, EXOSC6, FAU, DNAJB11, S100A9, MRPL4, RPAP3, TRA2A, INTS9, CDKN2AIP, TXNDC12, UQCRC2, CDKN2A, BUB3, HSPA6, EEF1B2, DHX30, ZNF326, ACTG1, PPP1R13B, MRPS11, RPLP2, CCT3, WDR12, MED22, SRSF5, UBAC2, SUGT1, TCF25, SUPT16H, SNRPE, RPL12, SAFB, ELAVL1, PURA, SRSF7, PCBP1, HNRNPH1, RPS3A, CFL2, SSR1, RPL29, MED4, DNAJC9, SSBP1, NOP56, HNRNPUL1, RIOK1, MATR3, THRAP3, HSPA1B, PARK7, PDHB, HNRNPU, AIFM1, ACTA1, LSM3, RTCB, EPB41, FTSJ3, SNRNP200, SF3B5, DDX6, CPSF1, RPS23, CSNK2A1, PPAN, RPL36A, RBM28, RAN, MOB2, H1-2, MRPS25, CHERP, PPP1CB, UBC, CHTOP, PBRM1, RPS27, XRN2, MED20, TCOF1, P4HB, MYEF2, CAD, KPNA4, DNAJA1, RPS16, EIF6, SRSF4, MRTO4, PTBP1, MED18, RPL22, TSR1, UGGT1, RPL18A, SFPQ, CLPB, DAP3, WDR36, PRDX5, MRPS22, RPL36, SF3A3, DYNLL2, KPNA2, RBBP4, SMARCC1, ACTL6A, INTS3, TWF1, KCTD5, PUF60, SELENOM, PLS3, YWHAE, RPS8, ANXA2, HACD3, HSD17B10, MED16, SSRP1, ACTR1A, HTRA2, MED31, SRRT, EXOSC9, NIP7, REST, RPL17, DNAI7, POP1, TRMT10C, TAB3, PDCD11, SF3B2
Column: mmc4.xlsx-AID2-POLR2G_vs_WT-Gene

Paper: PMC13696362
